Paper: PMC11048526
Gene lists read by software from the paper's tables and supplementary files (Rummagene). Names were converted to human gene symbols, whatever the organism studied; row order is not kept.

Column: biomedicines-12-00782.nxml-Table_2-Gene
Genes (11): CHST11, NCOA3, ADAMTS5, ACAN, SOX9, COL1A1, DOT1L, ASTN2, MCF2L, GNL3, GLT8D1

Column: biomedicines-12-00782.nxml-Table_3-Gene
Genes (5): SOX9, ACAN, COL1A1, CHST11, ADAMTS5

Column: biomedicines-12-00782.nxml-Table_4-Gene
Genes (8): NCOA3, DOT1L, GLT8D1, MCF2L, ASTN2, ALDH1A2, CHST11, GNL3
